Paper: PMC12764167 (part 4 of 4)
Source: Rummagene, which extracts columns of genes from supplementary tables. Genes are given as human symbols even where the study used another organism, and not in the table's order.

Column: 12944_2025_2797_MOESM2_ESM.xlsx-Table_S29-Unnamed_1
Genes (1731): AAAS, AAGAB, ABCB10, ABCB9, ABCC8, ABCD4, ABHD14B, ABHD15, ACACB, ACAD8, ACBD4, ACD, ACHE, ACO2, ACP2, ACP5, ACSF3, ACSS2, ACYP1, ACYP2, ADAM10, ADAMTS7, ADAMTSL3, ADAMTSL4, ADCK2, ADSS2, AFF1, AGFG2, AGK, AHCY, AHSG, AKAP13, AKIRIN1, AKT3, ALAS1, ALDH16A1, ALDH1L2, ALDH2, ALDH5A1, ALDOA, ALG10B, ALKBH5, ALPK3, AMBRA1, AMHR2, AMIGO3, AMN, AMT, ANAPC7, ANGPTL8, ANKDD1B, ANKFY1, ANKRD13A, ANKRD13B, ANKRD31, ANKRD45, ANKRD6, ANP32E, AP1B1, AP1S1, AP2A1, AP2B1, AP3B2, AP5B1, APEH, APH1A, APOF, AQP5, AQP6, AREL1, ARFGAP2, ARHGAP1, ARHGAP27, ARID3B, ARID5B, ARIH2, ARL14EP, ARL17A, ARL17B, ARL2, ARL5C, ARL6IP4, ARMC2, ARMC5, ARMH1, ARNT, ARPC3, ARPP19, ARRDC5, ARTN, ARVCF, ASB3, ASCC2, ASF1A, ASIC1, ASPHD1, ATAD5, ATF1, ATF7, ATF7IP, ATG13, ATOSA, ATP13A1, ATP23, ATP2A1, ATP2A2, ATP2A3, ATP4B, ATP5F1B, ATP5MC1, ATP5MC2, ATP5ME, ATP6V0A2, ATP6V0B, ATP6V0D1, ATP6V1B2, ATP8B2, ATPAF2, ATRIP, ATXN2L, ATXN7, AZIN1, B3GALNT1, B3GAT1, B3GNT4, B4GALNT1, B4GALT2, BABAM2, BACH2, BAD, BANF1, BANK1, BAP1, BARD1, BARHL2, BAZ2A, BBS1, BBS5, BCAT2, BCKDK, BCL7C, BDH2, BDNF, BIN2, BLMH, BMP8A, BOLA2, BORCS8, BORCS8-MEF2B, BRAF, BRK1, BRMS1, BRPF1, BTBD1, BTBD7, BZW1, C11orf68, C12orf43, C15orf40, C15orf61, C16orf86, C17orf78, C19orf73, C1QTNF4, C1orf54, C1orf56, C2CD3, C2orf69, C2orf80, C3orf49, C3orf62, C3orf70, C4orf36, C9orf78, CA14, CACNA1C, CACNA2D2, CADPS, CALCOCO1, CALCOCO2, CALML4, CAMK1, CAMKK2, CAMKV, CAMP, CAMTA2, CAND2, CAPN2, CARD19, CARMIL2, CASTOR1, CATSPER2, CATSPERE, CATSPERH, CATSPERZ, CAVIN1, CBX5, CCDC134, CCDC157, CCDC159, CCDC166, CCDC24, CCDC39, CCDC43, CCDC51, CCDC62, CCDC71, CCDC85B, CCDC88B, CCDC92, CCL14, CCL15, CCL16, CCL3, CCL3L1, CCL3L3, CCL4L1, CCL4L2, CCNDBP1, CCNYL1, CCS, CCSAP, CD164, CD2BP2, CD4, CD47, CDAN1, CDC16, CDC25A, CDC42BPB, CDC42BPG, CDC42SE1, CDCA5, CDH1, CDH3, CDIPT, CDK10, CDK12, CDK2AP1, CEBPZ, CELA1, CELF1, CELSR3, CENPE, CENPL, CEP128, CEP170, CEP250, CEP57L1, CEP85L, CERS1, CERS5, CERT1, CFAP119, CFL1, CHAC2, CHADL, CHAMP1, CHEK2, CHMP1A, CHRDL2, CHRM4, CHRNA2, CHRNA3, CHRNA5, CHRNB4, CHST11, CHTF8, CIART, CIB2, CILP2, CIMAP1C, CIMIP7, CISD2, CKAP5, CKMT1A, CLIP1, CLK1, CLK3, CLN5, CLN6, CMTR2, CNIH2, CNIH3, CNIH4, CNOT1, CNOT12, CNP, CNPY4, CNTN2, COA4, COL7A1, COPRS, COPS2, COPS3, COPS6, COPS7A, COQ5, CORO1A, CORO6, COX14, COX16, COX5A, COX6A2, COX8A, COX8C, COXFA4L2, CPD, CPEB1, CPLX1, CPLX3, CPNE1, CPNE2, CPNE8, CPT1C, CRAT, CREB1, CREB3L4, CRHR1, CRLF3, CRTC2, CS, CSAD, CSDC2, CSGALNACT1, CSK, CSNK2A2, CSRNP2, CST6, CSTPP1, CTBP1, CTDP1, CTDSPL2, CTF1, CTRL, CTSF, CTSH, CTSK, CTSS, CTSW, CUL2, CWC22, CXXC4, CYB5D2, CYC1, CYP11A1, CYP1A1, CYP1A2, CYP2D6, DAB1, DAG1, DALRD3, DAND5, DAO, DARS2, DAZAP2, DBNDD1, DCAKD, DCC, DCTPP1, DCUN1D2, DDB2, DDIAS, DDX28, DDX55, DDX56, DEF8, DEGS1, DENND11, DENND4B, DENR, DEPDC1B, DESI1, DGCR6L, DGCR8, DGKA, DGKG, DGKQ, DGKZ, DHODH, DHRS11, DHX15, DHX38, DHX58, DIABLO, DIMT1, DIP2B, DLG2, DLST, DNAAF19, DNAH1, DNAH10, DNAJA4, DNAJB11, DNAJB13, DNAJB7, DNAJB9, DNAJC11, DNASE2, DNM3, DNMT3A, DOC2A, DOCK1, DOCK6, DOK2, DOK4, DOLK, DOLPP1, DPEP1, DPEP2, DPEP3, DPH1, DPH2, DPYD, DRAP1, DRC3, DRC4, DRC8, DRG1, DRG2, DSTYK, DUS2, DUSP18, DYNC2I2, DYTN, DZIP3, ECM1, EDC4, EDEM2, EDNRB, EEF1A2, EEF1AKMT3, EFCAB5, EFEMP2, EFTUD2, EHBP1L1, EHHADH, EID1, EID3, EIF2AK2, EIF2B1, EIF2B2, EIF2D, EIF2S2, EIF3J, EIF4A2, EIF4E3, EIF5, EIF6, ELAVL3, ELL3, ELOVL7, EMB, EML6, EMP3, ENDOG, ENKD1, ENO3, EP300, EPB41, EPB42, EPHB4, EPHX2, EPO, EPOR, ERBB2, ERBB4, ERCC4, ERCC8, ERLEC1, ERP27, ERP29, ESD, ESRP2, ESYT1, ETV5, EVI2A, EVI2B, F2, FAM114A2, FAM120A, FAM120AOS, FAM169A, FAM170A, FAM180B, FAM184A, FAM186A, FAM187A, FAM216A, FAM219B, FAM222A, FAM89B, FANCA, FANCD2OS, FASTKD1, FASTKD4, FAU, FBN2, FBRS, FBXL19, FBXL20, FBXO11, FBXO24, FBXO28, FBXW12, FCF1, FCGR1A, FCGRT, FEM1B, FER, FERMT3, FES, FEZ2, FGF1, FGFRL1, FIBP, FIMP1, FIS1, FLRT1, FLT3LG, FMNL1, FMNL3, FMOD, FOS, FOSL1, FOSL2, FOXN2, FOXN4, FOXO3, FOXP1, FPR1, FPR2, FPR3, FRMD5, FRMD8, FSHB, FTCDNL1, FTL, FURIN, FUS, FZD6, GABPB1, GABPB2, GADD45GIP1, GAK, GAL3ST3, GALK2, GALNT10, GALNT2, GALNT4, GAPT, GAREM1, GAS6, GATAD2A, GATAD2B, GCK, GCOM1, GDF1, GDF5, GDPD3, GFAP, GFOD2, GGNBP2, GGT6, GGT7, GID4, GIGYF1, GINS3, GIP, GIT1, GIT2, GJC1, GLB1L3, GLE1, GLI1, GLI4, GLT8D1, GLTP, GLYCTK, GMPPB, GNAI2, GNAT1, GNB2, GNGT2, GNL3, GOLGA1, GOLGA4, GOLGA6A, GOLGA6L10, GOLGA6L4, GOLGA6L9, GOLM2, GOLPH3L, GON7, GOSR1, GOT2, GP1BA, GPATCH11, GPD1, GPIHBP1, GPLD1, GPN1, GPN3, GPR162, GPR52, GPR75, GPR75-ASB3, GPR84, GPX1, GRIA1, GRM3, GSDMA, GSDMB, GSDMD, GSPT1, GSS, GTF2A1, GTF2H3, GTF3C6, GYS1, H2AC18, H2AC19, H2AJ, H2BC18, H2BC5, H3C13, H3C14, H3C15, H4C15, H4C16, HARBI1, HAX1, HCN4, HDDC3, HDGFL3, HEATR5B, HES3, HEXIM2, HIC1, HIGD1B, HIP1R, HIRIP3, HMG20A, HMGCR, HNRNPA1, HOMER2, HOOK2, HOXB2, HOXB3, HOXB4, HOXC4, HP, HPCAL4, HSBP1L1, HSCB, HSD17B11, HSD17B13, HSD17B14, HSD17B4, HSD17B6, HSD3B7, HSPB9, HVCN1, HYAL3, HYDIN, HYKK, HYPK, IDH3A, IDUA, IER2, IFT57, IFT81, IGFBP6, IHO1, IKZF3, IL17RC, IL17RE, IL17REL, IMPDH2, INCA1, ING4, INHBE, INKA1, INO80E, INPP4B, INPP5J, INPP5K, IP6K2, IPO11, IPO13, IQCF1, IQCH, IRAK2, IREB2, IRF3, ISCA2, ISLR2, ITCH, ITGA11, ITGA9, ITGAD, ITGAL, ITGAX, ITGB7, ITIH1, ITIH3, ITIH4, JMJD1C, JTB, JUP, KANSL1, KAT2A, KAT5, KATNB1, KBTBD4, KCNAB1, KCNE3, KCNG2, KCNH3, KCNJ11, KCNK7, KCTD10, KCTD13, KCTD16, KCTD18, KDM2B, KDM4A, KDM4B, KHDC1, KHK, KIAA0040, KIF18A, KIF1C, KIF22, KIF2C, KLHDC8B, KLHL20, KLHL21, KLHL22, KLHL8, KMT2E, KMT5A, KNTC1, KREMEN1, KRTCAP3, KYAT1, L3MBTL2, LAG3, LAMA4, LAMB2, LARS1, LCAT, LCMT2, LETMD1, LGR4, LHB, LIF, LIMA1, LIMK2, LIN7B, LIN7C, LIPT2, LLGL1, LMAN1L, LMX1B, LPAR2, LPAR5, LPL, LPXN, LRCH1, LRCH4, LRMDA, LRP1, LRP4, LRRC37A, LRRC37A2, LRRC8A, LRRFIP2, LRRN2, LTAP1, LTBP2, LTBP3, LY6H, LY6K, LYSET, LYSMD1, MACF1, MACROD1, MADD, MAEA, MAF1, MAN2A1, MAN2A2, MAN2B1, MAN2C1, MANBA, MAP1A, MAP1LC3A, MAP2K5, MAP3K11, MAP3K12, MAP3K13, MAP4, MAPDA, MAPK10, MAPK3, MAPKAP1, MAPT, MARCKS, MARVELD3, MAST1, MAU2, MAZ, MC1R, MCHR1, MCL1, MCM9, MDK, MDM4, MDN1, MED1, MED11, MED15, MED6, MED8, MED9, MEF2B, MEI1, MEP1B, MEPCE, METTL15, METTL21A, METTL5, MFAP1, MFAP3, MFSD2A, MGP, MIA3, MICAL1, MIEF1, MIEN1, MIGA2, MINDY1, MINDY2, MKRN2, MKRN2OS, MLF2, MLH3, MLLT11, MLX, MLXIP, MMAB, MOAP1, MOGAT3, MON1A, MORF4L1, MOSPD3, MPHOSPH9, MPI, MPPED2, MRM1, MROH6, MRPL33, MRPL48, MRPL49, MRPS21, MRPS33, MSH6, MSL2, MST1, MST1R, MT2A, MTCH2, MTFP1, MTIF2, MTMR11, MTMR14, MTMR3, MTRFR, MTUS1, MUC17, MUS81, MUSTN1, MVB12B, MVK, MVP, MYBBP1A, MYBPC3, MYCL, MYDGF, MYG1, MYH7B, MYL11, MYL4, MYL5, MYL7, MYO15A, MYO19, MYO1G, MYO1H, MYO3B, MYO5A, MYZAP, NACA, NAGA, NAT16, NCKAP5L, NCKIPSD, NCOA6, NCOR2, NCR3LG1, NDRG4, NDUFA13, NDUFA6, NDUFAF2, NDUFAF3, NDUFAF7, NDUFB2, NDUFS3, NDUFS5, NEGR1, NEIL1, NEK4, NEK9, NELL2, NEO1, NEUROD2, NF2, NFASC, NFATC2IP, NFATC3, NFIB, NFIX, NFKB1, NFYB, NICN1, NINJ1, NISCH, NKX1-1, NLRC5, NMB, NMD3, NME6, NMT1, NOB1, NOL9, NOSIP, NPC2, NPFF, NPIPB11, NPR1, NPTN, NR1H3, NR2E1, NRBF2, NRBP1, NRCAM, NRIP1, NRN1L, NRP1, NRXN1, NSF, NSRP1, NT5DC2, NT5DC3, NT5M, NUAK2, NUCB2, NUDCD3, NUDT9, NUP160, NUP188, NUP210L, NUPR1, NXPH4, NYAP1, OAS1, OASL, ODAD1, OGDH, OGFOD2, OPLAH, OPRD1, OR3A3, ORAI1, ORMDL3, OSBP2, OSTM1, OTUB1, OTUD7B, OVOL1, P2RX1, P2RX3, P2RX4, P2RX7, P4HA3, P4HTM, PAAF1, PABPC4, PABPN1L, PACRG, PACS1, PACSIN3, PAGR1, PARD6A, PARP8, PBRM1, PBX3, PBX4, PCBP2, PCCB, PCDH17, PCDH7, PCGF3, PCLO, PCNX1, PCNX3, PCOLCE, PDE4D, PDE8A, PDIA3, PDSS2, PEAK1, PEMT, PEX12, PFDN5, PFKFB4, PFN1, PGAM2, PGAP3, PGF, PGM2L1, PHB1, PHETA2, PHF13, PHF2, PHF21A, PHF5A, PHF7, PHKG2, PHLPP2, PHOSPHO2, PI4KB, PIERCE1, PIEZO1, PIGG, PIGW, PIH1D1, PIK3C2A, PIK3C2B, PILRB, PIM3, PIP4K2C, PITPNB, PITPNM2, PJA2, PKD2, PKN3, PLA2G15, PLBD1, PLCL2, PLD6, PLEC, PLEKHA7, PLEKHB1, PLEKHG5, PLEKHM1, PLEKHM3, PLEKHO1, PLIN3, PLK2, PLOD3, PLXNB1, PM20D1, PMFBP1, PML, PMM1, PNKP, PNMT, PNPLA8, PNPO, POC1A, POC1B, POC1B-GALNT4, POC5, POLA2, POLD3, POLK, POLR2M, POLR3H, POMC, POP5, POP7, POU6F1, PPA2, PPARG, PPCDC, PPFIA3, PPIA, PPIE, PPIG, PPIL3, PPIL6, PPM1G, PPM1K, PPM1L, PPM1M, PPME1, PPP1CB, PPP1CC, PPP1R15B, PPP1R1B, PPP1R21, PPP1R26, PPP1R35, PPP2R2B, PPP3CA, PPP4C, PPP6C, PPT1, PRDX5, PRDX6, PRELID2, PRIM1, PRKAR2A, PRKD3, PRKN, PRMT1, PRMT2IP, PRMT7, PROCR, PROX2, PRR12, PRR13, PRR14, PRRG2, PRRT2, PRRX2, PRSS53, PRUNE1, PSEN1, PSKH1, PSMA4, PSMB10, PSMD3, PSMD6, PSMD9, PSME3IP1, PSME4, PTBP2, PTK2B, PTMS, PTOV1, PTPA, PTPMT1, PTPN13, PTPN23, PTPRF, PTPRS, PURB, PYM1, QKI, QPCT, QPRT, QRICH1, R3HDM2, RAB10, RAB11FIP4, RAB13, RAB1B, RAB2A, RAB3D, RAB6A, RABEPK, RABGAP1L, RACGAP1, RAD18, RAD23A, RAD9B, RAF1, RAI1, RAMAC, RANBP1, RANBP10, RANGAP1, RAPSN, RARG, RASA3, RASD1, RBBP5, RBFA, RBKS, RBM26, RBM39, RBM4B, RBM6, RBMS2, RBMS3, RBX1, RC3H1, RCC1, RCCD1, RCN3, RCOR1, RDH16, RDM1, REEP3, RELA, RETREG3, REV3L, RFLNA, RFT1, RFXANK, RGL3, RHOA, RHOF, RHOT1, RILPL1, RILPL2, RIMS1, RINT1, RIPOR1, RIPOR2, RNASEH2A, RNASEH2C, RNF111, RNF123, RNF167, RNF169, RNF185, RNF215, RNF40, RPA1, RPF2, RPL13, RPL13A, RPL41, RPP25, RPRD2, RPS11, RPS13, RPS17, RPS27, RPS6KA4, RPS6KL1, RRAGC, RRAS, RSL1D1, RSPRY1, RSRC2, RTN4, RTN4R, RUVBL2, RWDD3, S100A16, S100A5, S100A6, S100A7A, SAC3D1, SACK1C, SAFB, SAFB2, SAP30L, SART1, SAXO2, SBNO1, SCAF1, SCAMP2, SCAMP5, SCEL, SCGN, SCNM1, SCRIB, SCYL1, SDCCAG8, SDE2, SDK1, SEC11A, SEC14L2, SEC14L3, SECISBP2L, SELENOM, SEMA3G, SEMA6C, SEMA7A, SEPHS2, SEPTIN1, SERF2, SERINC4, SERPINC1, SERPINF1, SERPING1, SESN1, SESN2, SETD1B, SETD5, SETD6, SEZ6L2, SF3A1, SF3B2, SF3B4, SFMBT1, SGO2, SGSM2, SGSM3, SH2B3, SH2D4A, SH3GLB2, SH3RF2, SHARPIN, SHISA5, SHMT1, SHMT2, SIGLEC14, SIGLEC5, SIPA1, SIPA1L1, SKIC8, SKOR1, SLAIN1, SLBP, SLC10A6, SLC12A4, SLC12A9, SLC17A7, SLC25A11, SLC25A17, SLC25A20, SLC25A45, SLC25A46, SLC26A1, SLC26A6, SLC27A3, SLC27A4, SLC28A1, SLC35C1, SLC38A7, SLC39A1, SLC39A13, SLC39A8, SLC41A1, SLC41A2, SLC43A1, SLC43A3, SLC49A3, SLC4A1AP, SLC60A2, SLC61A1, SLC66A2, SLC6A16, SLC6A9, SLC71A2, SLC7A6, SLC7A6OS, SLC9B1, SLC9B2, SLC9C2, SLC9D1, SLFN14, SMAD3, SMARCD1, SMARCE1, SMDT1, SMG6, SMPD2, SMPD3, SMTN, SMUG1, SNAPIN, SNF8, SNRNP35, SNRNP70, SNU13, SNUPN, SNX11, SNX15, SNX17, SNX29, SNX3, SNX32, SNX7, SOAT2, SOCS1, SOX5, SP1, SP2, SP7, SPACDR, SPAG16, SPARCL1, SPATA2L, SPATA32, SPATA33, SPATS2, SPATS2L, SPCS1, SPDYC, SPG11, SPG7, SPHKAP, SPI1, SPINDOC, SPINK8, SPIRE2, SPN, SPNS1, SPNS2, SPOUT1, SPPL2C, SPRY2, SPRY4, SPRYD3, SPRYD4, SPTAN1, SPTBN1, SPTBN5, SRCAP, SREBF1, SRGAP3, SRPK2, SRR, SRRT, SSB, SSBP1, SSH1, SSH2, SSR3, ST13, ST3GAL3, ST6GALNAC6, STAB1, STAC3, STAG1, STARD3, STAT2, STAT5B, STAT6, STH, STIMATE, STIMATE-MUSTN1, STOML1, STON1, STON2, STRC, STRN, STX10, STX4, SUGP1, SUPT7L, SV2A, SVOP, SWSAP1, SYVN1, SZT2, TAC3, TAF5L, TAF6, TANGO2, TAOK2, TAPBPL, TARBP2, TARS2, TAS1R1, TATDN2, TBC1D10A, TBC1D10B, TBC1D13, TBCCD1, TBKBP1, TBX6, TCAP, TCF25, TCF4, TCHP, TCN2, TCTA, TCTN1, TCTN2, TDG, TEAD2, TEF, TEFM, TEX264, TFDP1, TFIP11, TFR2, TGM5, TGM7, THAP3, THAP5, THOC5, THOC7, THRB, THUMPD3, THYN1, TIGD3, TIMM10, TIPARP, TIPE2, TLCD3B, TLE4, TM6SF1, TM6SF2, TM7SF2, TMA7, TMBIM6, TMCC2, TMED10, TMED2, TMED3, TMED4, TMEM115, TMEM116, TMEM151A, TMEM175, TMEM178B, TMEM205, TMEM219, TMEM232, TMEM255B, TMEM40, TMEM53, TMEM62, TMEM81, TMEM89, TMIGD1, TMOD4, TMPRSS12, TMT1A, TMX2, TNFAIP8, TNFRSF13C, TNFRSF17, TNFRSF25, TNFRSF9, TNFSF4, TNN, TNNC1, TOB2, TOM1L2, TOP1MT, TOP3A, TOR2A, TOX, TP53BP1, TP53BP2, TP53INP2, TPM3, TPPP3, TPT1, TRAF3, TRAF3IP2, TRAFD1, TRAIP, TRANK1, TRAPPC2L, TRAT1, TREX1, TRIM35, TRIM4, TRIM56, TRIM69, TRIP6, TRIT1, TRMT2A, TRPC4AP, TRPT1, TRPV4, TSC22D4, TSEN2, TSFM, TSHR, TSKS, TSNAXIP1, TSPAN16, TSPAN31, TSR1, TSSK6, TTC14, TTC28, TTLL3, TTLL6, TUBA1A, TUBA1C, TUBGCP4, TVP23B, TWF2, TXNDC11, TXNL4A, TXNL4B, TXNRD1, TYW5, UBA7, UBAP2L, UBC, UBE2D3, UBE2G1, UBE2Z, UBE3B, UBL7, UBR1, UBR3, UBR7, UCN2, UCP2, UCP3, UFSP1, ULK3, UNC5D, UNC79, UNG, UPF3A, UQCC1, UQCC5, UQCRC1, URB2, USB1, USP19, USP20, USP38, USP4, UTP4, UVSSA, VAMP1, VAMP3, VGF, VIT, VKORC1, VMO1, VPS29, VPS33A, VPS37A, VPS37B, VPS45, VPS51, VPS8, VPS9D1, VRTN, VWC2L, WDR26, WDR6, WDR73, WDR76, WDR82, WDR97, WEE2, WHAMM, WNT3, WNT9B, XBP1, XPNPEP3, XPO6, XPO7, XRCC6, YIF1A, YIPF5, YJEFN3, YJU2B, YKT6, YLPM1, YPEL3, YTHDF2, ZBED6, ZBTB18, ZBTB37, ZBTB48, ZC2HC1C, ZC3H10, ZC3H11A, ZC3H7B, ZCCHC8, ZCWPW1, ZDHHC1, ZDHHC12, ZDHHC2, ZDHHC24, ZDHHC5, ZER1, ZFHX3, ZFP41, ZFP90, ZFP91, ZFPL1, ZFPM2, ZG16, ZMIZ2, ZNF136, ZNF141, ZNF19, ZNF23, ZNF276, ZNF3, ZNF319, ZNF350, ZNF384, ZNF385B, ZNF408, ZNF48, ZNF484, ZNF512, ZNF577, ZNF589, ZNF592, ZNF611, ZNF613, ZNF616, ZNF629, ZNF644, ZNF646, ZNF649, ZNF664, ZNF668, ZNF688, ZNF689, ZNF696, ZNF721, ZNF74, ZNF740, ZNF771, ZNF778, ZNF785, ZNF843, ZNHIT1, ZNHIT2, ZNHIT3, ZNRD2, ZNRF3, ZSCAN2, ZSCAN29, ZSWIM6, ZZEF1

Column: 12944_2025_2797_MOESM2_ESM.xlsx-Table_S29-Unnamed_8
Genes (1729): AAAS, AAGAB, ABCB10, ABCB9, ABCC8, ABCD4, ABHD14B, ABHD15, ACACB, ACAD8, ACBD4, ACD, ACHE, ACO2, ACP2, ACP5, ACSF3, ACSS2, ACYP1, ACYP2, ADAM10, ADAMTS7, ADAMTSL3, ADAMTSL4, ADCK2, ADSS2, AFF1, AGFG2, AGK, AHCY, AHSG, AKAP13, AKIRIN1, AKT3, ALAS1, ALDH16A1, ALDH1L2, ALDH2, ALDH5A1, ALDOA, ALG10B, ALKBH5, ALPK3, AMBRA1, AMHR2, AMIGO3, AMN, AMT, ANAPC7, ANGPTL8, ANKDD1B, ANKFY1, ANKRD13A, ANKRD13B, ANKRD31, ANKRD45, ANKRD6, ANP32E, AP1B1, AP1S1, AP2A1, AP2B1, AP3B2, AP5B1, APEH, APH1A, APOF, AQP5, AQP6, AREL1, ARFGAP2, ARHGAP1, ARHGAP27, ARID3B, ARID5B, ARIH2, ARL14EP, ARL17A, ARL17B, ARL2, ARL5C, ARL6IP4, ARMC2, ARMC5, ARMH1, ARNT, ARPC3, ARPP19, ARRDC5, ARTN, ARVCF, ASCC2, ASF1A, ASIC1, ASPHD1, ATAD5, ATF1, ATF7, ATF7IP, ATG13, ATOSA, ATP13A1, ATP23, ATP2A1, ATP2A2, ATP2A3, ATP4B, ATP5F1B, ATP5MC1, ATP5MC2, ATP5ME, ATP6V0A2, ATP6V0B, ATP6V0D1, ATP6V1B2, ATP8B2, ATPAF2, ATRIP, ATXN2L, ATXN7, AZIN1, B3GALNT1, B3GAT1, B3GNT4, B4GALNT1, B4GALT2, BABAM2, BACH2, BAD, BANF1, BANK1, BAP1, BARD1, BARHL2, BAZ2A, BBS1, BBS5, BCAT2, BCKDK, BCL7C, BDH2, BDNF, BIN2, BLMH, BMP8A, BOLA2, BORCS8, BORCS8-MEF2B, BRAF, BRK1, BRMS1, BRPF1, BTBD1, BTBD7, BZW1, C11orf68, C12orf43, C15orf40, C15orf61, C16orf86, C17orf78, C19orf73, C1QTNF4, C1orf54, C1orf56, C2CD3, C2orf69, C2orf80, C3orf49, C3orf62, C3orf70, C4orf36, C9orf78, CA14, CACNA1C, CACNA2D2, CADPS, CALCOCO1, CALCOCO2, CALML4, CAMK1, CAMKK2, CAMKV, CAMP, CAMTA2, CAND2, CAPN2, CARD19, CARMIL2, CASTOR1, CATSPER2, CATSPERE, CATSPERH, CATSPERZ, CAVIN1, CBX5, CCDC134, CCDC157, CCDC159, CCDC166, CCDC24, CCDC39, CCDC43, CCDC51, CCDC62, CCDC71, CCDC85B, CCDC88B, CCDC92, CCL14, CCL15, CCL16, CCL3, CCL3L1, CCL3L3, CCL4L1, CCL4L2, CCNDBP1, CCNYL1, CCS, CCSAP, CD164, CD2BP2, CD4, CD47, CDAN1, CDC16, CDC25A, CDC42BPB, CDC42BPG, CDC42SE1, CDCA5, CDH1, CDH3, CDIPT, CDK10, CDK12, CDK2AP1, CEBPZ, CELA1, CELF1, CELSR3, CENPE, CENPL, CEP128, CEP170, CEP250, CEP57L1, CEP85L, CERS1, CERS5, CERT1, CFAP119, CFL1, CHAC2, CHADL, CHAMP1, CHEK2, CHMP1A, CHRDL2, CHRM4, CHRNA2, CHRNA3, CHRNA5, CHRNB4, CHST11, CHTF8, CIART, CIB2, CILP2, CIMAP1C, CIMIP7, CISD2, CKAP5, CKMT1A, CLIP1, CLK1, CLK3, CLN5, CLN6, CMTR2, CNIH2, CNIH3, CNIH4, CNOT1, CNOT12, CNP, CNPY4, CNTN2, COA4, COL7A1, COPRS, COPS2, COPS3, COPS6, COPS7A, COQ5, CORO1A, CORO6, COX14, COX16, COX5A, COX6A2, COX8A, COX8C, COXFA4L2, CPD, CPEB1, CPLX1, CPLX3, CPNE1, CPNE2, CPNE8, CPT1C, CRAT, CREB1, CREB3L4, CRHR1, CRLF3, CRTC2, CS, CSAD, CSDC2, CSGALNACT1, CSK, CSNK2A2, CSRNP2, CST6, CSTPP1, CTBP1, CTDP1, CTDSPL2, CTF1, CTRL, CTSF, CTSH, CTSK, CTSS, CTSW, CUL2, CWC22, CXXC4, CYB5D2, CYC1, CYP11A1, CYP1A1, CYP1A2, CYP2D6, DAB1, DAG1, DALRD3, DAND5, DAO, DARS2, DAZAP2, DBNDD1, DCAKD, DCC, DCTPP1, DCUN1D2, DDB2, DDIAS, DDX28, DDX55, DDX56, DEF8, DEGS1, DENND11, DENND4B, DENR, DEPDC1B, DESI1, DGCR6L, DGCR8, DGKA, DGKG, DGKQ, DGKZ, DHODH, DHRS11, DHX15, DHX38, DHX58, DIABLO, DIMT1, DIP2B, DLG2, DLST, DNAAF19, DNAH1, DNAH10, DNAJA4, DNAJB11, DNAJB13, DNAJB7, DNAJB9, DNAJC11, DNASE2, DNM3, DNMT3A, DOC2A, DOCK1, DOCK6, DOK2, DOK4, DOLK, DOLPP1, DPEP1, DPEP2, DPEP3, DPH1, DPH2, DPYD, DRAP1, DRC3, DRC4, DRC8, DRG1, DRG2, DSTYK, DUS2, DUSP18, DYNC2I2, DYTN, DZIP3, ECM1, EDC4, EDEM2, EDNRB, EEF1A2, EEF1AKMT3, EFCAB5, EFEMP2, EFTUD2, EHBP1L1, EHHADH, EID1, EID3, EIF2AK2, EIF2B1, EIF2B2, EIF2D, EIF2S2, EIF3J, EIF4A2, EIF4E3, EIF5, EIF6, ELAVL3, ELL3, ELOVL7, EMB, EML6, EMP3, ENDOG, ENKD1, ENO3, EP300, EPB41, EPB42, EPHB4, EPHX2, EPO, EPOR, ERBB2, ERBB4, ERCC4, ERCC8, ERLEC1, ERP27, ERP29, ESD, ESRP2, ESYT1, ETV5, EVI2A, EVI2B, F2, FAM114A2, FAM120A, FAM120AOS, FAM169A, FAM170A, FAM180B, FAM184A, FAM186A, FAM187A, FAM216A, FAM219B, FAM222A, FAM89B, FANCA, FANCD2OS, FASTKD1, FASTKD4, FAU, FBN2, FBRS, FBXL19, FBXL20, FBXO11, FBXO24, FBXO28, FBXW12, FCF1, FCGR1A, FCGRT, FEM1B, FER, FERMT3, FES, FEZ2, FGF1, FGFRL1, FIBP, FIMP1, FIS1, FLRT1, FLT3LG, FMNL1, FMNL3, FMOD, FNDC3A, FOS, FOSL1, FOSL2, FOXN2, FOXN4, FOXO3, FOXP1, FPR1, FPR2, FPR3, FRMD5, FRMD8, FSHB, FTCDNL1, FTL, FURIN, FUS, FZD6, GABPB1, GABPB2, GADD45GIP1, GAK, GAL3ST3, GALK2, GALNT10, GALNT2, GALNT4, GAPT, GAREM1, GAS6, GATAD2A, GATAD2B, GCK, GCOM1, GDF1, GDF5, GDPD3, GFAP, GFOD2, GGNBP2, GGT6, GGT7, GID4, GIGYF1, GINS3, GIP, GIT1, GIT2, GJC1, GLB1L3, GLE1, GLI1, GLI4, GLT8D1, GLTP, GLYCTK, GMPPB, GNAI2, GNAT1, GNB2, GNGT2, GNL3, GOLGA1, GOLGA4, GOLGA6A, GOLGA6L10, GOLGA6L4, GOLGA6L9, GOLM2, GOLPH3L, GON7, GOSR1, GOT2, GP1BA, GPATCH11, GPD1, GPIHBP1, GPLD1, GPN1, GPN3, GPR162, GPR52, GPR75, GPR75-ASB3, GPR84, GPX1, GRIA1, GRM3, GSDMA, GSDMB, GSDMD, GSPT1, GSS, GTF2A1, GTF2H3, GTF3C6, GYS1, H2AC18, H2AC19, H2AJ, H2BC18, H2BC5, H3C13, H3C14, H3C15, H4C15, H4C16, HARBI1, HAX1, HCN4, HDDC3, HEATR5B, HES3, HEXIM2, HIC1, HIGD1B, HIP1R, HIRIP3, HMG20A, HMGCR, HNRNPA1, HOMER2, HOOK2, HOXB2, HOXB3, HOXB4, HOXC4, HP, HPCAL4, HSBP1L1, HSCB, HSD17B11, HSD17B13, HSD17B14, HSD17B4, HSD17B6, HSD3B7, HSPB9, HVCN1, HYAL3, HYDIN, HYKK, HYPK, IDH3A, IDUA, IER2, IFT57, IFT81, IGFBP6, IHO1, IKZF3, IL17RC, IL17RE, IL17REL, IMPDH2, INCA1, ING4, INHBE, INKA1, INO80E, INPP4B, INPP5J, INPP5K, IP6K2, IPO11, IPO13, IQCF1, IQCH, IRAK2, IREB2, IRF3, ISCA2, ISLR2, ITCH, ITGA11, ITGA9, ITGAD, ITGAL, ITGAX, ITGB7, ITIH1, ITIH3, ITIH4, JMJD1C, JTB, JUP, KANSL1, KAT2A, KAT5, KATNB1, KBTBD4, KCNAB1, KCNE3, KCNG2, KCNH3, KCNJ11, KCNK7, KCTD10, KCTD13, KCTD16, KCTD18, KDM2B, KDM4A, KDM4B, KHDC1, KHK, KIAA0040, KIF18A, KIF1C, KIF22, KIF2C, KLHDC8B, KLHL20, KLHL21, KLHL22, KLHL8, KMT2E, KMT5A, KNTC1, KREMEN1, KRTCAP3, KYAT1, L3MBTL2, LAG3, LAMA4, LAMB2, LARS1, LCAT, LCMT2, LETMD1, LGR4, LHB, LIF, LIMA1, LIMK2, LIN7B, LIN7C, LIPT2, LLGL1, LMAN1L, LMX1B, LPAR2, LPAR5, LPL, LPXN, LRCH1, LRCH4, LRMDA, LRP1, LRP4, LRRC37A, LRRC37A2, LRRC8A, LRRFIP2, LRRN2, LTAP1, LTBP2, LTBP3, LY6H, LY6K, LYSET, LYSMD1, MACF1, MACROD1, MADD, MAEA, MAF1, MAN2A1, MAN2A2, MAN2B1, MAN2C1, MANBA, MAP1A, MAP1LC3A, MAP2K5, MAP3K11, MAP3K12, MAP3K13, MAP4, MAPDA, MAPK10, MAPK3, MAPKAP1, MAPT, MARCKS, MARVELD3, MAST1, MAU2, MAZ, MC1R, MCHR1, MCL1, MCM9, MDK, MDM4, MDN1, MED1, MED11, MED15, MED6, MED8, MED9, MEF2B, MEI1, MEP1B, MEPCE, METTL15, METTL21A, METTL5, MFAP1, MFAP3, MFSD2A, MGP, MIA3, MICAL1, MIEF1, MIEN1, MIGA2, MINDY1, MINDY2, MKRN2, MKRN2OS, MLF2, MLH3, MLLT11, MLX, MLXIP, MMAB, MOAP1, MOGAT3, MON1A, MORF4L1, MOSPD3, MPHOSPH9, MPI, MPPED2, MRM1, MROH6, MRPL33, MRPL48, MRPL49, MRPS21, MRPS33, MSH6, MSL2, MST1, MST1R, MT2A, MTCH2, MTFP1, MTIF2, MTMR11, MTMR14, MTMR3, MTRFR, MTUS1, MUC17, MUS81, MUSTN1, MVB12B, MVK, MVP, MYBBP1A, MYBPC3, MYCL, MYDGF, MYG1, MYH7B, MYL11, MYL4, MYL5, MYL7, MYO15A, MYO19, MYO1G, MYO1H, MYO3B, MYO5A, MYZAP, NACA, NAGA, NAT16, NCKAP5L, NCKIPSD, NCOA6, NCOR2, NCR3LG1, NDRG4, NDUFA13, NDUFA6, NDUFAF2, NDUFAF3, NDUFAF7, NDUFB2, NDUFS3, NDUFS5, NEGR1, NEIL1, NEK4, NEK9, NELL2, NEO1, NEUROD2, NF2, NFASC, NFATC2IP, NFATC3, NFIB, NFIX, NFKB1, NFYB, NICN1, NINJ1, NISCH, NKX1-1, NLRC5, NMB, NMD3, NME6, NMT1, NOB1, NOL9, NOSIP, NPC2, NPFF, NPIPB11, NPR1, NPTN, NR1H3, NR2E1, NRBF2, NRBP1, NRCAM, NRIP1, NRN1L, NRP1, NRXN1, NSF, NSRP1, NT5DC2, NT5DC3, NT5M, NUAK2, NUCB2, NUDCD3, NUDT9, NUP160, NUP188, NUP210L, NUPR1, NXPH4, NYAP1, OAS1, OASL, ODAD1, OGDH, OGFOD2, OPLAH, OPRD1, OR3A3, ORAI1, ORMDL3, OSBP2, OSTM1, OTUB1, OTUD7B, OVOL1, P2RX1, P2RX3, P2RX4, P2RX7, P4HA3, P4HTM, PAAF1, PABPC4, PABPN1L, PACRG, PACS1, PACSIN3, PAGR1, PARD6A, PARP8, PBRM1, PBX3, PBX4, PCBP2, PCCB, PCDH17, PCDH7, PCGF3, PCLO, PCNX1, PCNX3, PCOLCE, PDE4D, PDE8A, PDIA3, PDSS2, PEAK1, PEMT, PEX12, PFDN5, PFKFB4, PFN1, PGAM2, PGAP3, PGF, PGM2L1, PHB1, PHETA2, PHF13, PHF2, PHF21A, PHF5A, PHF7, PHKG2, PHLPP2, PHOSPHO2, PI4KB, PIERCE1, PIEZO1, PIGG, PIGW, PIH1D1, PIK3C2A, PIK3C2B, PILRB, PIM3, PIP4K2C, PITPNB, PITPNM2, PJA2, PKD2, PKN3, PLA2G15, PLBD1, PLCL2, PLD6, PLEC, PLEKHA7, PLEKHB1, PLEKHG5, PLEKHM1, PLEKHM3, PLEKHO1, PLIN3, PLK2, PLOD3, PLXNB1, PM20D1, PMFBP1, PML, PMM1, PNKP, PNMT, PNPLA8, PNPO, POC1A, POC1B, POC1B-GALNT4, POC5, POLA2, POLD3, POLK, POLR2M, POLR3H, POMC, POP5, POP7, POU6F1, PPA2, PPARG, PPCDC, PPFIA3, PPIA, PPIE, PPIG, PPIL3, PPIL6, PPM1G, PPM1K, PPM1L, PPM1M, PPME1, PPP1CB, PPP1CC, PPP1R15B, PPP1R1B, PPP1R21, PPP1R26, PPP1R35, PPP2R2B, PPP3CA, PPP4C, PPP6C, PPT1, PRDX5, PRDX6, PRELID2, PRIM1, PRKAR2A, PRKD3, PRKN, PRMT1, PRMT2IP, PRMT7, PROCR, PROX2, PRR12, PRR13, PRR14, PRRG2, PRRT2, PRRX2, PRSS53, PRUNE1, PSEN1, PSKH1, PSMA4, PSMB10, PSMD3, PSMD6, PSMD9, PSME3IP1, PSME4, PTBP2, PTK2B, PTMS, PTOV1, PTPA, PTPMT1, PTPN13, PTPN23, PTPRF, PTPRS, PURB, PYM1, QKI, QPCT, QPRT, QRICH1, R3HDM2, RAB10, RAB11FIP4, RAB13, RAB1B, RAB2A, RAB3D, RAB6A, RABEPK, RABGAP1L, RACGAP1, RAD18, RAD23A, RAD9B, RAF1, RAI1, RAMAC, RANBP1, RANBP10, RANGAP1, RAPSN, RARG, RASA3, RASD1, RBBP5, RBFA, RBKS, RBM26, RBM39, RBM4B, RBM6, RBMS2, RBMS3, RBX1, RC3H1, RCC1, RCCD1, RCN3, RCOR1, RDH16, RDM1, REEP3, RELA, RETREG3, REV3L, RFLNA, RFT1, RFXANK, RGL3, RHOA, RHOF, RHOT1, RILPL1, RILPL2, RIMS1, RINT1, RIPOR1, RIPOR2, RNASEH2A, RNASEH2C, RNF111, RNF123, RNF167, RNF169, RNF185, RNF215, RNF40, RPA1, RPF2, RPL13, RPL13A, RPL41, RPP25, RPRD2, RPS11, RPS13, RPS17, RPS27, RPS6KA4, RPS6KL1, RRAGC, RRAS, RSL1D1, RSPRY1, RSRC2, RTN4, RTN4R, RUVBL2, RWDD3, S100A16, S100A5, S100A6, S100A7A, SAC3D1, SACK1C, SAFB, SAFB2, SAP30L, SART1, SAXO2, SBNO1, SCAF1, SCAMP2, SCAMP5, SCEL, SCGN, SCNM1, SCRIB, SCYL1, SDCCAG8, SDE2, SDK1, SEC11A, SEC14L2, SEC14L3, SECISBP2L, SEMA3G, SEMA6C, SEMA7A, SEPHS2, SEPTIN1, SERF2, SERINC4, SERPINC1, SERPINF1, SERPING1, SESN1, SESN2, SETD1B, SETD5, SETD6, SEZ6L2, SF3A1, SF3B2, SF3B4, SFMBT1, SGO2, SGSM2, SGSM3, SH2B3, SH2D4A, SH3GLB2, SH3RF2, SHARPIN, SHISA5, SHMT1, SHMT2, SIGLEC14, SIGLEC5, SIPA1, SIPA1L1, SKIC8, SKOR1, SLAIN1, SLBP, SLC10A6, SLC12A4, SLC12A9, SLC17A7, SLC25A11, SLC25A17, SLC25A20, SLC25A45, SLC25A46, SLC26A1, SLC26A6, SLC27A3, SLC27A4, SLC28A1, SLC35C1, SLC38A7, SLC39A1, SLC39A13, SLC39A8, SLC41A1, SLC41A2, SLC43A1, SLC43A3, SLC49A3, SLC4A1AP, SLC60A2, SLC61A1, SLC66A2, SLC6A16, SLC6A9, SLC71A2, SLC7A6, SLC7A6OS, SLC9B1, SLC9B2, SLC9C2, SLC9D1, SLFN14, SMAD3, SMARCD1, SMARCE1, SMDT1, SMG6, SMPD2, SMPD3, SMTN, SMUG1, SNAPIN, SNF8, SNRNP35, SNRNP70, SNU13, SNUPN, SNX11, SNX15, SNX17, SNX29, SNX3, SNX32, SNX7, SOAT2, SOCS1, SOX5, SP1, SP2, SP7, SPACDR, SPAG16, SPARCL1, SPATA2L, SPATA32, SPATA33, SPATS2, SPATS2L, SPCS1, SPDYC, SPG11, SPG7, SPHKAP, SPI1, SPINDOC, SPINK8, SPIRE2, SPN, SPNS1, SPNS2, SPOUT1, SPPL2C, SPRY2, SPRY4, SPRYD3, SPRYD4, SPTAN1, SPTBN1, SPTBN5, SRCAP, SREBF1, SRGAP3, SRPK2, SRR, SRRT, SSB, SSBP1, SSH1, SSH2, SSR3, ST13, ST3GAL3, ST6GALNAC6, STAB1, STAC3, STAG1, STARD3, STAT2, STAT5B, STAT6, STH, STIMATE, STIMATE-MUSTN1, STOML1, STON1, STON2, STRC, STRN, STX10, STX4, SUGP1, SUPT7L, SV2A, SVOP, SWSAP1, SYVN1, SZT2, TAC3, TAF5L, TAF6, TANGO2, TAOK2, TAPBPL, TARBP2, TARS2, TAS1R1, TATDN2, TBC1D10A, TBC1D10B, TBC1D13, TBCCD1, TBKBP1, TBX6, TCAP, TCF25, TCF4, TCHP, TCN2, TCTA, TCTN1, TCTN2, TDG, TEAD2, TEF, TEFM, TEX264, TFDP1, TFIP11, TFR2, TGM5, TGM7, THAP3, THAP5, THOC5, THOC7, THRB, THUMPD3, THYN1, TIGD3, TIMM10, TIPARP, TIPE2, TLCD3B, TLE4, TM6SF1, TM6SF2, TM7SF2, TMA7, TMBIM6, TMCC2, TMED10, TMED2, TMED3, TMED4, TMEM115, TMEM116, TMEM151A, TMEM175, TMEM178B, TMEM205, TMEM219, TMEM232, TMEM255B, TMEM40, TMEM53, TMEM62, TMEM81, TMEM89, TMIGD1, TMOD4, TMPRSS12, TMT1A, TMX2, TNFAIP8, TNFRSF13C, TNFRSF17, TNFRSF25, TNFRSF9, TNFSF4, TNN, TNNC1, TOB2, TOM1L2, TOP1MT, TOP3A, TOR2A, TOX, TP53BP1, TP53BP2, TP53INP2, TPM3, TPPP3, TPT1, TRAF3, TRAF3IP2, TRAFD1, TRAIP, TRANK1, TRAPPC2L, TRAT1, TREX1, TRIM35, TRIM4, TRIM56, TRIM69, TRIP6, TRIT1, TRMT2A, TRPC4AP, TRPT1, TRPV4, TSC22D4, TSEN2, TSFM, TSHR, TSKS, TSNAXIP1, TSPAN16, TSPAN31, TSR1, TSSK6, TTC14, TTC28, TTLL3, TTLL6, TUBA1A, TUBA1C, TUBGCP4, TVP23B, TWF2, TXNDC11, TXNL4A, TXNL4B, TXNRD1, TYW5, UBA7, UBAP2L, UBC, UBE2D3, UBE2G1, UBE2Z, UBE3B, UBL7, UBR1, UBR3, UBR7, UCN2, UCP2, UCP3, UFSP1, ULK3, UNC5D, UNC79, UNG, UPF3A, UQCC1, UQCC5, UQCRC1, URB2, USB1, USP19, USP20, USP38, USP4, UTP4, UVSSA, VAMP1, VAMP3, VGF, VIT, VKORC1, VMO1, VPS29, VPS33A, VPS37A, VPS37B, VPS45, VPS51, VPS8, VPS9D1, VRTN, VWC2L, WDR26, WDR6, WDR73, WDR76, WDR82, WDR97, WEE2, WHAMM, WNT3, WNT9B, XBP1, XPNPEP3, XPO6, XPO7, XRCC6, YIF1A, YIPF5, YJEFN3, YJU2B, YKT6, YLPM1, YPEL3, YTHDF2, ZBED6, ZBTB18, ZBTB37, ZBTB48, ZC2HC1C, ZC3H10, ZC3H11A, ZC3H7B, ZCCHC8, ZCWPW1, ZDHHC1, ZDHHC12, ZDHHC2, ZDHHC24, ZDHHC5, ZER1, ZFHX3, ZFP41, ZFP90, ZFP91, ZFPL1, ZFPM2, ZG16, ZMIZ2, ZNF136, ZNF141, ZNF19, ZNF23, ZNF276, ZNF3, ZNF319, ZNF350, ZNF384, ZNF385B, ZNF408, ZNF48, ZNF484, ZNF512, ZNF577, ZNF589, ZNF592, ZNF611, ZNF613, ZNF616, ZNF629, ZNF644, ZNF646, ZNF649, ZNF664, ZNF668, ZNF688, ZNF689, ZNF696, ZNF721, ZNF74, ZNF740, ZNF771, ZNF778, ZNF785, ZNF843, ZNHIT1, ZNHIT2, ZNHIT3, ZNRD2, ZNRF3, ZSCAN2, ZSCAN29, ZSWIM6, ZZEF1
